Paper: PMC10615477
Source: Rummagene, which extracts columns of genes from supplementary tables. Genes are given as human symbols even where the study used another organism, and not in the table's order.

Column: hc9-7-e0304-s003.xlsx-multiCox-Table_S1_6_prognostic_signature_genes_related_to_macrophage_polarization
Caption: SUPPLEMENTARY MATERIAL
Genes (6): S100A4, LSP1, PKM, SPP1, CD53, TGFBI
